Source: Rummagene, which extracts columns of genes from supplementary tables. Genes are given as human symbols even where the study used another organism, and not in the table's order.

Genes (51): ARHGAP15 ATG4C BOC CCDC69 CD226 CETP CHRNA4 DARS1 DNAH11 DNAJC6 EFHC1 ELMO1 EPB41L2 EPS15L1 FAM117A FCER1A FIP1L1 FUT2 GCKR GLB1 GLDC GNL2 HTRA1 IFT38 IRF8 ITGA4 KAT7 KLF3 LBH LMX1B LPP LTF MADD MAMSTR MIDEAS MSRA NIBAN1 PBX1 PLCB2 PSMB5 PTPN14 R3HDM1 RAB3GAP1 RBFOX1 SDC3 ST3GAL4 TCEA2 UBE2O ZMIZ1 ZMIZ2 ZNF319
Column: medi-104-e45513-s001.xlsx-Sheet2-Unnamed_7

Paper: PMC12662425
